Paper: PMC9253045
Source: Rummagene, which extracts columns of genes from supplementary tables. Genes are given as human symbols even where the study used another organism, and not in the table's order.

Column: 41419_2022_4996_MOESM13_ESM.docx-2-Primers_used_for_quantitative_RT-PCR
Caption: lncRNAs in ccRCC, we sequenced 3 pairs of ccRCC tissues and adjacent normal tissues. COL**1**  Supplementary Tables
Genes (9): ALPK1, COL18A1, KLF12, DIRAS1, GAPDH, F8, DYNAP, HIF1AN, CHIC1

Column: 41419_2022_4996_MOESM13_ESM.docx-4-Name
Caption: lncRNAs in ccRCC, we sequenced 3 pairs of ccRCC tissues and adjacent normal tissues. COL**1**  Supplementary Tables
Genes (7): PPARGC1A, CIDEA, AGO2, KLF12, DIO2, COL18A1, UCP1
